Paper: PMC4527078
Gene lists read by software from the paper's tables and supplementary files (Rummagene). Names were converted to human gene symbols, whatever the organism studied; row order is not kept.

Column: v1.xml-Table_3a-Symbol
Genes (23): ACOX2 CENPK CLEC2D CRYBB2 FAM177A1 GSTT2 HCFC1R1 HNRNPAB HSD11B2 HSDL1 MAD2L1 MUC1 NDC80 NHERF2 NINJ1 NPM1 PARPBP PGM1 PSPH REEP4 SQLE TYMS ZNF397

Column: v1.xml-Table_4-Gene
Genes (6): ACOX2 CRYBB2 MUC1 PSPH SQLE TYMS
